Paper: PMC12053621
Gene lists read by software from the paper's tables and supplementary files (Rummagene). Names were converted to human gene symbols, whatever the organism studied; row order is not kept.

Column: 41598_2025_Article_74.nxml-Table_2-ID
Genes (9): CXCL1 CXCL10 CXCL12 CXCL16 CXCL2 CXCL3 CXCL5 CXCL8 CXCL9

Column: 41598_2025_74_MOESM1_ESM.docx-2-gene
Genes (81): ADAM8 AKNA ALDH1B1 AMACR ANKRD13B AURKA BYSL C18orf54 CBX2 CCDC192 CCNB1 CCNB2 CDCA7 CENPF CEP55 CFAP20DC CFHR4 CHRM3 CLEC7A CTAG2 DEPDC1 DEPDC1B DLGAP5 DRP2 E2F2 ECE2 EXO1 FAM111B FAM227A FAS GABRA3 GATA4 GEMIN6 GINS3 GPR132 GTSF1 HMMR KIF18B KIF20A KIF23 KIF4A KNL1 LCP1 MAGEA1 MAGEA3 MAGEA6 MAGEB2 MELK MKI67 NEK2 OIP5 PAGE5 PECR PSTPIP1 RPP40 RRM2 SEMA3D SGO2 SH2D2A SHROOM3 SOCS6 SPC24 SPC25 SSX1 STK33 TICRR TMC6 TMC8 TOP2A TPX2 TREML2 TRIP13 TRPS1 TSACC TTBK1 TTK UBE2T UNC13C WDR72 WNT9A ZNF738

Column: 41598_2025_74_MOESM1_ESM.docx-3-gene
Genes (10): CDCA7 DRP2 E2F2 EXO1 GPR132 SH2D2A SHROOM3 TMC8 UBE2T WNT9A
